Paper: PMC5997799
Gene lists read by software from the paper's tables and supplementary files (Rummagene). Names were converted to human gene symbols, whatever the organism studied; row order is not kept.

Column: bsr-38-bsr20171687.nxml--AQP; bsr-38-bsr20171687.nxml--AQPs
Caption: The database results of individual AQPs (**Table 5**)  Correlation of AQPs mRNA expression with various treatment strategies of gastric cancer patientsAQP0AQP1AQP2AQP3AQP4AQP5AQP6/2LAQP8AQP9AQP10AQP11
Genes (10): AQP9, AQP11, AQP2, MIP, AQP5, AQP4, AQP3, AQP8, AQP10, AQP1
